Paper: PMC9345296
Gene lists read by software from the paper's tables and supplementary files (Rummagene). Names were converted to human gene symbols, whatever the organism studied; row order is not kept.

Column: MCO2-3-e161.nxml--Superfamily
Caption: humoral immune responses, all of which impair the system's structure and function 182 (Table **3**)  Heat shock proteins involvement in cardiovascular diseasessHSPsHSPB2HSPB3HSPB5HSPB6HSPB7HSPB8HSP40HSP60HSP70HSPA8HSP90
Genes (9): HSPD1 HSPA8 CRYAB HSPB3 HSPB7 HSPB8 HSPA1A HSPB2 HSPB6
